Paper: PMC9110868
Gene lists read by software from the paper's tables and supplementary files (Rummagene). Names were converted to human gene symbols, whatever the organism studied; row order is not kept.

Column: fgene-13-873840.nxml--Symbol
Caption: underwent both phosphorylation and acetylation and corresponding proteins upon SAHA stimulation in NPC cells (**Table 2**)  Top ten sites that underwent both acetylation and phosphorylation with fold changes and corresponding proteins upon SAHA treatment in 5–8 F cellsSONLMNAWSTFAHNAKRSF1
Genes (5): AHNAK, BAZ1B, LMNA, RSF1, SON
